Gene lists read by software from the paper's tables and supplementary files (Rummagene). Names were converted to human gene symbols, whatever the organism studied; row order is not kept.

Genes (10): AZGP1 CCND1 MAGED4 MPPE1 MYBL1 PTP4A3 PXDN RNF130 ROBO1 SGCB
Column: v1.xml-Table_2-gene

Paper: PMC5576175
